Paper: PMC9764015
Gene lists read by software from the paper's tables and supplementary files (Rummagene). Names were converted to human gene symbols, whatever the organism studied; row order is not kept.

Column: fphar-13-1027687.pdf-4-No
Genes (8): C12orf57 C2 C3 C4A C5 C6 C7 C9
